Paper: PMC6124079
Gene lists read by software from the paper's tables and supplementary files (Rummagene). Names were converted to human gene symbols, whatever the organism studied; row order is not kept.

Column: rsos180811.nxml--name
Caption: (large ribosomal protein P0). The primer sequences and the accession numbers are presented in **table 1**  qRT–PCR primer sequences used in this studyCK7reverseCK8CK19UPlaUPlbUPIIIRPLP0
Genes (5): UPK3A KRT8 RPLP0 KRT7 KRT19
